Paper: PMC7131892 (part 203 of 222)
Gene lists read by software from the paper's tables and supplementary files (Rummagene). Names were converted to human gene symbols, whatever the organism studied; row order is not kept.

Column: NIHMS1554664-supplement-Sup_DataSet_6.xlsx-GO_Astro_AD-Unnamed_104
Genes (67): AAMP, ABCC10, ACSL3, ADIPOQ, AKAP5, AKNA, AQP8, ASCL1, ASS1, BCL2L10, BST2, C9orf72, CACTIN, CARHSP1, CCNT1, CHID1, CNST, CSGALNACT1, DMRT1, DMWD, DRGX, ELOVL6, ELOVL7, ESPN, FLNC, GCG, GUCY1A1, H1-0, H2BC18, HAVCR2, HECA, HOOK1, HTR2A, IRF1, KCNA7, KLK5, LCK, LYN, MAP3K6, MYO1E, NCAPD3, NDST2, NRIP1, ORAI3, PCDH18, PGM5, PIK3CG, PLA2G1B, PMF1, PPM1J, PRKCB, PRKCD, PTPRA, RASGRP3, RFWD3, SCN1B, SEMA4A, SLC25A44, SLC2A5, SLC37A4, SNX17, SNX20, STX1A, TBCK, TRIM65, TSHR, TXNRD1

Column: NIHMS1554664-supplement-Sup_DataSet_6.xlsx-GO_Astro_AD-Unnamed_105
Genes (66): ACADL, ACER1, ACSL6, AKR1C4, AKT1, APOE, AQP9, ARHGAP22, ARID2, ARL6IP1, ASAP1, ASZ1, ATP1A3, BAG5, BRDT, CASP1, CAV1, CBLN1, CENPU, CEP162, DUSP10, EPHA4, F2, FCGR2A, FEM1B, FLCN, FPR2, FUBP3, GAS6, GHRHR, GRIN1, GSK3A, GSTO1, IK, IL15, IL7R, ING2, IRS2, ITGA2, KASH5, LIN7B, MACIR, MDM2, MX1, NAP1L4, NF1, NF2, NTRK3, NUMA1, PAK4, PI4K2A, PPEF2, PPP1R3D, PTGIS, PTPRT, RAP1B, SAFB2, SESN2, SHTN1, SOX9, SPATA18, STRN3, STXBP6, TMEM79, TSC1, ZNF462

Column: NIHMS1554664-supplement-Sup_DataSet_6.xlsx-GO_Astro_AD-Unnamed_106
Genes (64): AAR2, ABL2, AJUBA, ANKZF1, ATP5IF1, BRD3, C1QTNF12, CAPS2, CARD8, CCDC66, CHMP4C, CIB4, CLASP2, CNOT6, COL5A1, CRADD, CREB3, DAGLB, DEGS1, DMPK, DYNC1I1, DYNC1LI2, ECSCR, EIF2AK3, ERBB2, FAT4, FPR1, GLUL, HMGA2, HSD17B12, IL1B, KANK2, KLHL17, KLK7, MAP3K21, MAPDA, MAPT, MOCS3, MOV10, OLFM2, OTOGL, PARK7, PECR, PIK3CG, PLEKHA2, PPP1CC, PPP2R2B, PROS1, RACGAP1, RTEL1, SDHD, SESN2, SPC25, SPINK1, SYCP3, TFR2, THY1, TMEM135, TMEM175, TPTE2, TRIP4, TRPC3, TSPYL1, TUBGCP4

Column: NIHMS1554664-supplement-Sup_DataSet_6.xlsx-GO_Astro_AD-Unnamed_107
Genes (65): ACSL6, APIP, ARFIP1, AZIN1, BRCA2, BRDT, C3AR1, CACNB4, CAV1, CD79A, CDK1, CEP44, CNN1, CTSB, CXCL12, DAB2, DDRGK1, DPAGT1, DUSP2, FABP5, GCK, HACL1, HTR2B, IL12B, IL22RA2, IPO4, LARP1, LHX3, MAPT, MCL1, MTRR, MYH8, NDUFS3, PBX3, PDCD6, PINK1, PLCD4, PLXNB2, PPT1, PRKD1, PTN, PWWP2A, RAP1A, RBM39, RNF34, SELENOS, SERPINA3, SFRP2, SHTN1, SIN3A, SMC6, SNCA, SOCS3, SOD1, SPRY2, STARD9, SYCP2L, TMBIM6, TMEM201, TNFSF9, TNNT1, TRPV3, UBR5, VPREB1, WDR24

Column: NIHMS1554664-supplement-Sup_DataSet_6.xlsx-GO_Astro_AD-Unnamed_108
Genes (61): ACTR2, ANPEP, APP, ATP1A3, BTD, CCNE1, CCR7, CDH23, CDK20, CHMP4C, CYP1A1, DHCR7, DYNLT4, FADD, FGD2, FTCD, GATA3, GCH1, GGTLC1, GNAI1, GRB10, GRXCR1, H4C16, HAX1, HDLBP, IL6, KLC4, KLHL17, LAMTOR2, LHFPL2, MAP1B, MCEE, MITD1, MMACHC, MOAP1, MYO18A, MZB1, NCOA6, NECTIN2, NHLRC2, PCDHB11, PDXK, PRNP, PTPDC1, PYGO1, RAD1, RHOBTB3, SCARA5, SKA1, SLC8A1, SSTR1, STING1, SUN1, SWAP70, SYK, SYT9, TAFA3, TDRD9, THOC6, TRIAP1, WNT2

Column: NIHMS1554664-supplement-Sup_DataSet_6.xlsx-GO_Astro_AD-Unnamed_109
Genes (62): ABRAXAS2, ACTN4, ADRA1D, AKT1, ANGPTL3, ATP6V1C2, AXL, BCR, BLK, BPTF, CD68, CFAP157, CHD3, CRP, CYP2C19, DEFA1, DLAT, DNAJC7, DUSP26, EGFR, EYA3, FAM3C, GADD45A, GAP43, GAS6, GDNF, GEM, GIGYF2, GPER1, GPSM1, GRIN2D, IFNB1, IGF2, KIF13A, LGALS3, MACROH2A1, MICU1, MNS1, MOCS1, NRG1, NSMCE2, PAM, PCDHGA1, PFN3, PLEK, PLEKHA1, PPARG, PRKN, PTPN1, RBPMS, RCE1, RHNO1, SEPTIN12, SERPINE1, SIK3, SOD1, SPATA19, TLK1, TLX1, TSPAN13, URI1, ZBTB1

Column: NIHMS1554664-supplement-Sup_DataSet_6.xlsx-GO_Astro_AD-Unnamed_110
Genes (64): AGAP1, AHR, ANAPC7, ARF6, ARPC1B, ATP1A3, ATP9B, BMPR2, BUB1B, CACNG7, CCL7, CD300A, CDC25C, CENPW, CEP57, CHRNA5, COMMD1, CXCL10, CYB5A, DDB1, DOK3, DUSP10, DYNC1I1, FDX2, GMFB, GNMT, GRIN2A, H3-3B, HACD1, HDAC3, HINFP, IL10, KHDC4, LBH, MACF1, MAG, MALT1, MAT1A, MFHAS1, MLLT3, PCDHA9, PEX19, PITX3, POSTN, PPARA, PPP3CB, PROX1, PTPN22, RACGAP1, RALB, RARRES2, RPL24, SAA1, SERPINA1, SETDB1, SFTPD, SLC44A2, SPR, SYCP3, TAF4B, TUBB2A, UBE2L3, XXYLT1, YDJC

Column: NIHMS1554664-supplement-Sup_DataSet_6.xlsx-GO_Astro_AD-Unnamed_111
Genes (63): ABRAXAS2, ACSL1, ADRB2, AP1M2, APOA2, ARRB1, AVPR1A, BRCA2, CCL8, CEP131, CHRNB1, CNR2, CTNNB1, CTNNBL1, DENND5A, DHCR24, DISC1, DUSP23, DYNC1I1, EBF3, ENSA, EXO1, GSTM1, H3C14, HAMP, HINFP, HSD17B1, IGF2BP1, KCNN1, KIF26B, MAPK8, MFF, MUS81, MYCN, NADSYN1, NDEL1, NEK11, NF2, PAK1, PAK4, PANK2, PCDHA8, PDGFA, PHLDA3, PIGG, PJVK, PLD4, PODXL, PRKAG2, PRPSAP1, RBM14, RERG, ROCK2, S100A8, SLC5A5, SNCA, STAT3, STK11, STOM, STRN3, SVIL, TUBB2B, XCR1

Column: NIHMS1554664-supplement-Sup_DataSet_6.xlsx-GO_Astro_AD-Unnamed_112
Genes (62): AFAP1L2, AP1G1, APOBEC4, APOD, ARHGAP27, CAP1, CCL1, CCR9, CD14, CIAO2B, COPRS, CPT1C, CSF3, DCTN1, DEFA3, DLX1, DOLK, DPEP3, ENTR1, GPX4, H2BC18, HAUS2, HTRA2, ICOSLG, KIF14, KLHL27, LILRB4, MAP3K5, MIS18A, MSX1, PARK7, PCDHA7, PDK1, PGAP6, PIK3CG, PKLR, PLK3, PPCS, PPIF, PPP1R1A, PSAP, RBM38, REG4, RFK, RPS3, S100A9, SCN1B, SH3PXD2B, SLC20A2, SLC24A3, SMAD4, SORL1, SSU72, SULT1E1, SURF4, TLK2, TRAF6, TRH, TSSK3, TWSG1, UBTF, WDR36

Column: NIHMS1554664-supplement-Sup_DataSet_6.xlsx-GO_Astro_AD-Unnamed_113
Genes (61): ABCG8, ABR, ALK, ANKLE2, ATF2, ATP6V1B2, ATR, C1QTNF1, CALHM1, CBFA2T3, CCNH, CDK1, CFD, CHST9, CHTOP, CIAO2A, CTDSPL2, CXCL17, CYP2S1, DEFA1B, DUSP15, EFNA1, EIF2B5, EPHA7, FLOT2, FOXA1, GAPT, GRIK5, GRIN3A, GSK3A, GSTM3, HPGDS, IFI16, LDLR, LEPR, MAP9, MAPT, MFN1, MYO1C, NAP1L4, NMU, OPLAH, P2RX4, PCDHA5, PKD2, PLPP3, PMF1, PTN, PTPRJ, RAG2, RGS9, RNF34, SMARCD2, SOD1, SPATA22, TEPSIN, TNKS, TUBGCP4, WNT3, YWHAE, ZFYVE19

Column: NIHMS1554664-supplement-Sup_DataSet_6.xlsx-GO_Astro_AD-Unnamed_114
Genes (60): AFMID, ALPP, ANGPT1, ARHGAP35, ARID3A, BCL2L1, BST2, CA4, CD28, CD36, CHD2, CHD7, CHRNA9, CLVS1, DGKQ, DLX4, DNAAF4, DNMT3L, DUSP19, EIF2AK3, ELANE, EZH2, FOXJ1, FST, GAMT, GGT6, HSP90B1, ITGB1BP1, ITGB8, KIF27, MBOAT4, MEI1, METTL14, MPRIP, MS4A3, MTDH, MYO1C, NFKB1, NMU, NPEPPS, NRAP, P3H4, PCDHA4, PIK3CG, PPM1B, PRPF38A, RASA3, RECQL4, RMDN3, RPE65, RPS6KB1, SEMA4F, SENP2, SERPINB9, SFN, SMG5, SOCS5, SQSTM1, TAOK2, TOR4A

Column: NIHMS1554664-supplement-Sup_DataSet_6.xlsx-GO_Astro_AD-Unnamed_115
Genes (61): ACSBG2, ACSS1, ACTN4, ADAM8, ADAMTS8, ADARB2, AHR, ALPI, AMER3, ASIC2, AZIN2, BCL2, C9orf72, CALM1, CAPZA2, CBX2, CD2AP, CPE, CTNNB1, DDIT3, DHDDS, DMRTC2, DNAJB4, EGFR, EGLN2, ERN1, GAS6, GFAP, GLS2, GPX1, HDAC5, HSPA6, IL2, IQCE, KASH5, KRAS, LAMTOR2, LARP4, MTPN, PCDHA2, PDE2A, PHACTR4, PIDD1, PLA2G4F, PLK1, PPA2, PPM1L, PRKCD, PRNP, PTEN, RAB8A, RNASEL, SERPINE2, SLC6A4, STRBP, TGFB3, TIRAP, TNFRSF21, TP53, TRIM8, TTLL7

Column: NIHMS1554664-supplement-Sup_DataSet_6.xlsx-GO_Astro_AD-Unnamed_116
Genes (60): ACSS2, AGT, APOA1, AVPI1, AXIN2, CACNG1, CD34, CDK9, CDKN2B, CEP131, CSPG4, DAAM2, DDRGK1, DDX5, DNMT3L, DPM3, EML5, EPO, F5, FASN, FBXO6, FFAR3, GATA4, INF2, LRPAP1, LRPPRC, LRSAM1, MTX1, NPVF, NUAK2, OAZ3, PCDHA1, PDCD4, PHOX2B, PLXNB1, PPARGC1A, PPID, PPM1K, PPP3CA, PRKAA2, PTPN11, PTPRN2, PYDC2, RAB31, RAB8A, RACK1, RIGI, RRAS2, SERPINE2, SGF29, SIRT7, SLC26A2, SNCG, SNX18, SPC24, STARD3, STX1A, TAC4, TPCN1, WFS1

Column: NIHMS1554664-supplement-Sup_DataSet_6.xlsx-GO_Astro_AD-Unnamed_117
Genes (60): ABRAXAS2, ARL8B, ASAH2, ATM, ATP13A5, B3GNT7, BCL2L1, CALR, CASP3, CAV1, CHST12, CNOT10, CNP, CPT1A, DAB1, DUSP6, ELOVL6, FCER1G, FXYD2, GRIN1, GSN, HAND2, HENMT1, HORMAD1, INS, ITGA1, KIF11, LAMA5, MAD2L2, MTCL1, MTMR14, NKX3-2, NSG1, NUMB, ORM2, PHACTR4, PLCB1, PPP1R9B, PPT1, PRKACB, RAC1, RGS14, RPS6KB1, SH3BP5L, SMC6, SNRK, SREBF2, STIM2, TBL1XR1, TEK, TENM3, TFR2, TGS1, TNFRSF4, TNIK, TRPM2, TTBK1, TTR, UCP3, YWHAE

Column: NIHMS1554664-supplement-Sup_DataSet_6.xlsx-GO_Astro_AD-Unnamed_118
Genes (59): ACLY, ACP2, ADAM10, ADAT2, ALAD, ANXA2, ARL3, ARPC4-TTLL3, ASS1, BUD13, CD19, CD55, CDC25A, CENPX, CEP295, CHEK2, CLIC4, CNP, COL1A1, CYB5R1, DACT1, DLC1, EGFR, EXT1, FLNB, GPNMB, GRK2, HSPH1, IL10, MAEL, MIIP, MLXIP, MTMR6, NPC2, NUP210L, NUP62, ORM1, P2RX3, PCDHA13, PIP4K2A, PLA2G1B, PPME1, PSMD9, PTPN2, RAB43, RANGRF, RECQL5, S100P, SAE1, SH3RF1, SOX6, ST3GAL2, STX1A, SUZ12, TDRD5, TGFBR1, THOC7, TRPV2, UCP2

Column: NIHMS1554664-supplement-Sup_DataSet_6.xlsx-GO_Astro_AD-Unnamed_119
Genes (58): ACSL1, ADAP2, ATAD3B, B2M, BNIP3, C5, CAPN10, CARD11, CCKBR, CCN3, CEP57, CREB3L4, CYP27B1, CYP4F22, DNAJC7, DOK7, DUSP7, EGR1, ESCO2, FOXO1, GADD45A, GEM, GOLT1A, GPAM, GPR4, HDAC2, HDAC5, HORMAD1, KLF4, LEPROT, LILRB2, LMO7, MCCC2, METRNL, NFIB, NHERF1, PCDHGC4, PDCD6IP, PLCE1, POU2AF1, RPS27L, SCRIB, SELENOP, SHROOM3, SLC1A1, SLC24A5, SLC35B2, SLC6A4, SLTM, SMTNL1, SPPL2C, SPTBN2, SSH2, TAF7, TMEM165, WDR82, WNT7A, ZC3H12A

Column: NIHMS1554664-supplement-Sup_DataSet_6.xlsx-GO_Astro_AD-Unnamed_120
Genes (57): ACAN, ADARB1, ANKFY1, AXIN2, BLTP1, BOK, BRDT, CATSPER4, CCL25, CDK1, CES2, CETN1, CHST2, CLU, CNTNAP2, DDX5, DVL1, ENG, EPHB1, FANCD2, GOT1, GPR35, HDGFL3, HPX, INSIG1, IST1, LCP1, LSM6, LYN, MOS, MPC2, MUC1, NBEAL2, NFKB1, NKX3-1, NPHP1, NTRK2, NUDT5, ORC5, P2RX4, PCDHAC2, PPM1M, PPP1R3G, PRDM4, PRKAA1, RAET1G, RPRD1A, SLC16A1, SPTY2D1, STIM2, TLR4, TPMT, TRPV4, TTLL8, VPS26B, YES1, ZBTB17

Column: NIHMS1554664-supplement-Sup_DataSet_6.xlsx-GO_Astro_AD-Unnamed_121
Genes (57): ACAT2, ACSF3, AFAP1L2, ARAP1, ATP9B, B4GALT5, BDNF, CALCA, CCR8, CENPC, CLEC12B, CLN3, CLTB, DBR1, DENND1B, EXOC7, FBXL2, FGFBP1, FZD7, GABARAPL1, GLRX3, GOLGA2, GOLPH3L, GSN, H2AX, HNRNPK, ITGB3, KCNK4, KCNT1, LEP, LLPH, MCM7, MIER1, MUS81, MYF6, NCSTN, NDEL1, PCBD2, PCDHAC1, PLPP2, PPARGC1A, PPP1R9B, RARA, RCC1, RRAGC, RYR1, SHCBP1, SNX14, SPAG16, SST, TFAP2A, TNFRSF10B, TNS3, UBLCP1, UFSP2, ULK1, VDR

Column: NIHMS1554664-supplement-Sup_DataSet_6.xlsx-GO_Astro_AD-Unnamed_122
Genes (54): ABCA2, ACP4, ADIPOQ, ALOXE3, ANKRD33, APOBEC3G, ATP2A1, AURKB, B4GALT3, BHMT2, CD63, CIRSR, COL1A1, EXOSC6, F2, FCGR3B, HACD4, HUS1B, IDH3A, IFNG, IRF6, KIF21A, KPNA2, LGALS3, MAPT, MIEF2, MMP7, MTMR4, MYF5, NDEL1, NFYB, NOTCH1, NPM1, NTRK3, PCDHA11, PDP1, PLK1, PPARGC1A, PPEF2, PSMC3, PTK2B, RAB6A, RAC1, RGS14, RIPK1, SEZ6L2, SLC11A2, STRA8, STXBP5L, TMEM109, TMF1, TNKS, UCHL1, USF1

Column: NIHMS1554664-supplement-Sup_DataSet_6.xlsx-GO_Astro_AD-Unnamed_123
Genes (54): ADRA1A, ALOX12B, APOBEC3D, BLM, BLOC1S1, BMPR1A, BOK, CACNA1H, CBS, CIB2, CLEC4G, CPT1A, DCTN5, DUSP18, FITM2, FLOT2, GLI1, GNB3, GPR157, GRIN1, HDAC2, HNRNPD, HSPB2, IFNL1, IHO1, IQGAP1, L3MBTL1, LARP1, MYO1A, NEK2, NFKB1, P2RX1, PARD3, PATL1, PCDHA10, PEMT, PIGR, PIK3R1, PLCD1, PLD6, PTK2B, PTPRF, RCC2, ROPN1L, SLC1A2, STC1, TERF1, THBS1, TIAM1, TLR2, TLR9, TMC8, TRPV4, WEE1

Column: NIHMS1554664-supplement-Sup_DataSet_6.xlsx-GO_Astro_AD-Unnamed_124
Genes (54): ACY1, ALOX15B, ARPC5L, ATM, CD164, CHRNE, CNOT6L, CSF1R, CYP27B1, DPPA3, ELK3, EME2, EPHX2, FAM91A1, GAS6, GPAA1, H3-4, HLCS, HPGDS, KATNB1, KCNA1, KCNJ10, LEMD3, MAP1A, MIF, MIGA1, MSTN, NFASC, NKX6-2, NR6A1, OXTR, PCDHA12, PILRB, PLK1, PPARD, PRCP, PROX1, PTPN9, RALGAPB, RAPGEF2, RFK, RPS6KB1, RRAGA, SEPTIN1, SESTD1, SH3RF2, SWAP70, TIPRL, TP53, TRPV1, TSLP, TUBA1A, VDR, XIRP1

Column: NIHMS1554664-supplement-Sup_DataSet_6.xlsx-GO_Astro_AD-Unnamed_125
Genes (55): ACSM2A, APOBEC3C, ASIC2, ATXN2L, CACNA1E, CAND1, CAV3, CCNE2, CDK5R2, CENPF, CKAP4, CNTNAP1, CREBL2, CUX2, CXCR4, DRAM2, DSN1, DUSP15, DUSP26, EGFR, ELOVL2, ENSA, EXOC3, FABP5, FGF2, GAS6, GLP1R, GOLGA2, H2AX, KIFC3, NCF1, NF1, NOTCH1, NT5E, PCDHGA12, PCSK9, PDHA2, PHETA2, PTEN, RDH10, SHLD3, SIN3A, SLC39A5, SLITRK1, SMAD4, SRR, SRSF2, STING1, TECPR1, TFDP1, THBS1, TLN1, TMPRSS2, UFSP2, WNT5B

Column: NIHMS1554664-supplement-Sup_DataSet_6.xlsx-GO_Astro_AD-Unnamed_126
Genes (50): ADRB2, ALDH1L2, BMP5, BRI3, CELF1, CENPX, CLDN6, CLVS1, CYCS, DGAT1, DRAM1, DRD3, DUOX1, DUSP10, ERCC4, FEN1, FICD, GALR2, GRIN3A, IGFBP4, ITGA11, LRAT, LTO1, MALT1, MAP1LC3B, MDM4, MTCL1, MTHFD2L, NOC2L, NRXN1, NTRK1, OR2A4, PCBP1, PCDHGB6, PFKFB2, PINK1, PIRT, PPARGC1A, PRKDC, PTPN6, RPA2, SERPINA10, SGCA, SNN, SOCS3, SRRM4, SYBU, TPCN2, VAV3, VDR

Column: NIHMS1554664-supplement-Sup_DataSet_6.xlsx-GO_Astro_AD-Unnamed_127
Genes (53): ACP1, AICDA, ALPL, APP, ATP13A2, BAAT, BRI3BP, C2CD5, CACNG1, CAT, CDC26, CDK1, CHD4, CHID1, CKS2, CYP4F2, DRC4, FGF7, FNTA, GCHFR, GLP1R, GPLD1, HSBP1, IST1, MBNL2, MCRIP2, MPHOSPH8, NDST3, OR56A1, P2RX3, PCDHGA5, PGM2, PPP1CA, PRDM8, PTPN22, RASGRP1, RPLP1, RYR3, SIN3A, SIVA1, SLC8A1, SOCS1, SPATA25, SREBF2, STK11, STOM, SUN1, TAOK1, TEX12, TM6SF1, TWF2, YWHAE, ZNF830

Column: NIHMS1554664-supplement-Sup_DataSet_6.xlsx-GO_Astro_AD-Unnamed_128
Genes (52): ADAM10, ADAM15, AGL, ANKRD1, CALN1, CCR3, CCR6, CD244, CDK5R1, CNOT7, CYP1B1, CYP4F12, DVL3, DYDC1, ELOVL7, EXOC7, FOLR1, GGH, HK2, HORMAD2, IFITM2, IL1B, IL2RA, LGI4, MTARC1, NALF1, NCAPD3, NCOR1, NF2, OPRM1, OR5T1, P2RY1, PCDHGA7, PCSK6, PDCD6, PLAGL1, PTPN7, RANGRF, RBM4, RFX4, RGS14, RNF113B, RWDD1, SGMS1, SIK2, SLC16A10, SLC2A8, SSH3, TMEM184A, VIPAS39, VTN, WDR5

Column: NIHMS1554664-supplement-Sup_DataSet_6.xlsx-GO_Astro_AD-Unnamed_129
Genes (52): ABAT, ACSL6, ACTR2, ADAM19, ADTRP, AKR1D1, ANXA2, ATP6V0D1, ATP6V1G1, BOLL, C7, CALM2, CCR4, CCR7, CLTC, CYP27B1, CYP4F3, DENND5A, DHX38, E2F3, ESCO2, FBLN5, FGF19, GHR, GIGYF2, GLRB, GPAT2, GRIN2B, HGSNAT, LIG4, LYN, MAPK14, MDH1B, MYO7B, NHERF1, NRG1, OXSR1, PAK1, PCDHGA6, PDP2, PHF2, POU4F2, PRKN, RABEP2, RNF212, S100A8, SLC35B4, SLN, SMAD4, TNFAIP3, TNFRSF18, VCAM1

Column: NIHMS1554664-supplement-Sup_DataSet_6.xlsx-GO_Astro_AD-Unnamed_130
Genes (49): APP, ATG14, BOLL, BST1, CDKN1B, CLIC5, CPNE9, CYP4A11, DBH, DCLRE1B, DDX4, DRD2, DUOXA1, DUSP11, E2F4, F2, FAM161A, H4C16, HACD2, HAVCR2, HMGCR, IDH1, ITGAV, KLHDC8B, LRRK2, MCMDC2, MYO7A, OR56A4, P4HB, PCDHGA8, PDE4D, PDP1, PHOX2B, PPP1CA, PPP1R3B, PRKD1, RAB8B, SASH1, SEMA4D, SKI, SS18, TBP, TGFBR2, TNKS, TXNL4B, UBQLN4, VANGL2, XXYLT1, ZC3H12D

Column: NIHMS1554664-supplement-Sup_DataSet_6.xlsx-GO_Astro_AD-Unnamed_131
Genes (50): AKR1C3, ARHGAP45, ARRB1, ASZ1, AURKB, B3GAT3, BCL10, BIRC2, BRSK2, BTBD9, CCN1, CCNT1, CCR10, CD36, CTDSP1, DDX4, DUOXA2, DUSP19, GK2, GOLGA4, GSAP, HACD1, IFITM1, IPO9, KIF5B, MOGAT1, NMU, PARP9, PCDHGA10, PDE4D, PITX2, PKD2, PPARD, PPM1E, PRKDC, PTCH1, RELN, SACM1L, SAMD4B, SCARB2, SKP1, SLC45A3, SRF, STC2, TMX3, TNKS, TPCN2, TXNL4A, VDR, ZWILCH

Column: NIHMS1554664-supplement-Sup_DataSet_6.xlsx-GO_Astro_AD-Unnamed_132
Genes (47): AJUBA, ALKAL2, ANK3, APP, BACE1, BUB3, CATSPER3, CBL, CNTN2, CRBN, CTDSPL, DAOA, DHX36, DRD1, DUOX2, EDC3, EPC1, EPHA7, FZD5, GIT2, HAND1, IL15, IL2, IL9, KIF2C, MAP6, MAPK14, NDST2, NIM1K, PCDHGA11, PLCG1, PPCDC, PPP1CC, PRCP, PTPN2, PTPRF, RBP1, RCC2, RWDD1, RXRA, S100B, SERPINB12, SFMBT2, STC2, THEM5, TOMM7, WFIKKN2

Column: NIHMS1554664-supplement-Sup_DataSet_6.xlsx-GO_Astro_AD-Unnamed_133
Genes (48): ACSL5, ADTRP, ANPEP, APAF1, CDYL, CEND1, CEP170, CKAP5, CORO1C, CYP1A1, DAPL1, DAZAP2, DDIT3, DNAJC13, EGFR, EME1, F2RL1, FGF12, GCNT1, GEMIN7, GGT6, GJA1, GPLD1, HDAC2, HDGF, IQGAP1, ITGA2, KATNA1, KPNA4, NCEH1, NDUFA9, NPY2R, NR3C1, PCDHGB2, PCK1, PPARGC1A, PPP2R2D, PRMT6, PRNP, SELENOK, SEPTIN1, SHC2, SNX4, TAL1, TDRD6, TESPA1, TOMM20L, TSSK6

Column: NIHMS1554664-supplement-Sup_DataSet_6.xlsx-GO_Astro_AD-Unnamed_134
Genes (47): ACSL5, ACVR2B, ALKAL1, BIN3, BOD1, CA4, CABYR, CD164, CLN3, CTDNEP1, CYP1A2, CYP2B6, ERCC4, FBLN7, FMN2, GADD45G, GEN1, HEPACAM2, IFI16, IPO7, KLHL24, KNG1, LIN7A, MXRA8, MYO1H, NICN1, NR2E1, NUDT7, P2RX3, PCDHGB4, PDHB, PPARD, RCC1, RPS27L, SF3B4, SLC49A4, SLITRK6, SMAD5, TDRKH, TEX14, TGFB1I1, TLR3, TNFRSF11B, TNFRSF4, TPCN1, TRERF1, ZIC1

Column: NIHMS1554664-supplement-Sup_DataSet_6.xlsx-GO_Astro_AD-Unnamed_135
Genes (48): APOA5, AQP3, ARHGAP30, ARMC5, AURKB, BOD1, CATSPER4, CD55, CKAP5, CLCN2, CLDN16, CYP2F1, DQX1, DRD1, EBAG9, ERN1, FYCO1, GCG, GRIK2, GSTM4, HES1, IL1B, KCNA1, LRGUK, LRRK2, MARCHF5, MEIOC, MEX3B, MFHAS1, NCOR1, NTNG2, OPRM1, PCDHGB7, PTK7, PTPN11, RAB8A, RC3H1, RNF2, S100A9, SLIT2, SNX9, SOX11, SPPL2A, STPG4, TDRD9, TP53, TTN, ZGPAT

Column: NIHMS1554664-supplement-Sup_DataSet_6.xlsx-GO_Astro_AD-Unnamed_136
Genes (47): APOA4, ATP6V1A, C15orf62, C9orf72, CAMK2G, DYNLT1, EPO, FAR1, FBXO43, FOLR2, FOXP1, GLRA1, GPLD1, HDAC11, HK1, INSIG2, JAKMIP2, JUN, KCNIP3, KHDRBS1, LCK, LY86, MAT2A, MTOR, MYO18A, NLRP14, PCDHGB1, PDGFA, PFKL, PMAIP1, PPA1, PRKN, PTPN6, RAB4B, RCC2, RPS2, RYR1, SCARB2, SERPINE2, SKA2, SOCS1, SVIL, SYK, TACR1, ZC3H12A, ZMAT2, ZNF502

Column: NIHMS1554664-supplement-Sup_DataSet_6.xlsx-GO_Astro_AD-Unnamed_137
Genes (46): BMP2, BUB1B, C7, CALCA, CD55, CHST14, CTNNBIP1, CYP2A13, DACT1, ENPEP, GDF15, GHRL, HES5, HMGCS1, HSP90B1, IDH2, IGF2R, KCNIP3, KCNJ13, KIF18B, LAIR1, MAPT, MFSD8, MYO1D, MYOG, NKX6-1, NOXA1, NR2E1, OPA1, OR13F1, PCDHGA3, PDPK1, PGD, PLXNC1, PP2D1, PTPRJ, RSPO3, SLC22A5, SLC30A3, SLC5A7, SPATA2, SYBU, TOPORS, VAV1, WTAP, ZSCAN4

Column: NIHMS1554664-supplement-Sup_DataSet_6.xlsx-GO_Astro_AD-Unnamed_138
Genes (46): AURKB, CBX3, CD300A, CETN1, CLTC, CNOT7, DEDD, DRD2, ELOVL2, FANCM, FASN, GLIPR1, HAUS6, HMGCS1, IL12B, KCNB1, KLF15, LMO7, MPC2, MYL2, NANOS3, NOD2, NPM2, PAK1, PAK4, PASK, PCDHA3, PDE4D, PGP, PHETA1, POLR2K, PPARA, QTRT1, RSPO2, SGPP1, SIRT3, SKA2, SLC27A4, SLX4, STAT1, TACR1, THADA, TRPV1, UVRAG, WDR41, WWP2

Column: NIHMS1554664-supplement-Sup_DataSet_6.xlsx-GO_Astro_AD-Unnamed_139
Genes (47): ABCB6, ARNT, B3GAT3, C9, CASP3, CCT5, CD3E, CDKN2C, CELF3, CHEK2, CSGALNACT2, CTNND1, CUX2, CYP2A7, EI24, GABRG2, GPNMB, GRB7, HMHB1, IPPK, LRRK2, M1AP, MAP3K10, NANOS2, NOD2, NT5C1B, OTOG, OTX1, PCDHGA9, PDCD11, PDE4D, PLCG2, PTGES2, PTP4A3, RAB26, RCC2, SCAMP5, SERPINF2, SHH, SLX4, SOD1, SUMO1, SYNJ2BP, TPO, UVRAG, VPS33A, ZFPM1

Column: NIHMS1554664-supplement-Sup_DataSet_6.xlsx-GO_Astro_AD-Unnamed_140
Genes (47): ACE, ADIPOQ, AKT1, ATG9A, B3GNT2, BICD1, CCDC66, CCDC69, CDK2, CDK5, CEBPZ, CLTC, CR1, DROSHA, DUSP8, EEF2, ERCC6, GNAT1, HSPG2, KCNA1, KNTC1, MAPK12, NFE2L2, NPR2, NR3C1, OXCT2, PAX5, PCDHGA4, PINK1, PKLR, PNRC2, POR, PPP4C, PTGES, RAB31, RAC1, SELENOT, STXBP3, TAOK2, TBC1D28, THADA, TP53INP1, TRAF7, TUT1, ULK4, UVRAG, VDAC1

Column: NIHMS1554664-supplement-Sup_DataSet_6.xlsx-GO_Astro_AD-Unnamed_141
Genes (46): ALKAL1, ANKLE1, ATF2, ATP13A2, C12orf57, CELF1, DEPP1, DST, ELOVL6, ENO4, FASLG, FES, FIS1, GNAI2, HACD2, HDAC2, HSD17B12, IL19, IL6, INHA, ITGB1, KLHL9, MAP4K2, METTL3, MIF, PARK7, PDE4D, PPP1CC, PPP1R1C, PRKAA1, RAB24, RGMA, RMC1, RPS8, RSPH1, SCD5, SRD5A3, STXBP3, SUMO3, SYCP1, SYS1, TDRD7, TGM2, TRIM13, UBE3A, ZNF354A

Column: NIHMS1554664-supplement-Sup_DataSet_6.xlsx-GO_Astro_AD-Unnamed_142
Genes (46): AKAP6, APOL2, ATXN2, C6orf89, CCN1, CFAP157, CRIM1, CRIPTO, CXCL10, DLG4, DUSP28, GOLGA2, GSTA4, IRAK4, KCNIP3, KRT6A, LTC4S, MAFG, MARCHF7, MTF2, NALF1, NF1, NPC1, NR3C1, OPRM1, PARK7, PIWIL2, PRC1, PRRX1, PTAFR, PURA, RAP1A, ROR2, RSPH1, RUVBL2, SAP18, SKA2, SLC8A2, SNCA, SOX4, SPINT1, SUV39H2, TOMM6, TUBA3E, UBE2J2, WNT5A

Column: NIHMS1554664-supplement-Sup_DataSet_6.xlsx-GO_Astro_AD-Unnamed_143
Genes (46): ABI3BP, ACOX1, AGPAT2, AKAP6, ALDH1A2, ARHGEF12, CENPW, CHAMP1, CHI3L1, CHST11, CNOT1, CNTF, DEFA1, DMBX1, DUSP29, FBXL5, GAS2L1, GLP1R, GPR20, GPX1, HAUS1, HDAC1, HLX, IKZF1, ILK, KASH5, KCNC4, KIN, MAP1LC3C, MDH2, NUDT16, PCNT, PLSCR4, PRUNE1, PTEN, PTPRO, RAB8A, RPE65, RPTOR, SNCA, SUMO3, UBA52, UBE3A, VAMP2, ZAP70, ZEB2

Column: NIHMS1554664-supplement-Sup_DataSet_6.xlsx-GO_Astro_AD-Unnamed_144
Genes (46): ACVR1, ADAMTS1, AP4M1, CASQ2, CENPP, CLN6, DAPK3, DSEL, DSTYK, EGFR, FAN1, FOXP1, GMFB, GSTM2, IFITM3, IL10, INPP5F, ITGAM, KDM5B, KIF18B, KIF25, KLHL10, LYN, MAP3K2, MIF, NAB2, NAPRT, NEIL2, NUP62, PAN3, PGAM5, PIP5K1A, POPDC1, POU4F2, PRC1, PRL, PTPN14, PTPRT, RAP1A, SFPQ, SYCE2, TRIM59, VPS28, XRN1, YTHDF2, ZFP90

Column: NIHMS1554664-supplement-Sup_DataSet_6.xlsx-GO_Astro_AD-Unnamed_145
Genes (45): ADAM17, ADAMTS5, BCL2L2-PABPN1, CCL20, CD14, CLDN9, CNOT7, CNST, COL6A1, CTNNB1, ECE1, FIG4, FOXP1, GIGYF2, HDAC3, IFIT1, IL1RN, INS, IRF1, ITGB6, KASH5, KATNA1, KRAS, LDLR, LYN, MBD5, MEF2D, MEIOB, OPA1, PAFAH1B2, PDP2, PDSS1, PKD2, PLA2G4B, PTPN1, PTPRD, PXDNL, RELA, RGS2, RNF212B, S100A7, SKA1, SLX4, SREK1IP1, TBC1D9B

Column: NIHMS1554664-supplement-Sup_DataSet_6.xlsx-GO_Astro_AD-Unnamed_146
Genes (44): ABCG2, ADAM10, APOE, ATP10A, CSPG4, DBI, DEFA1B, FOXO1, FZD5, GJA1, GRAMD2B, GRIN2B, GSTO1, HTD2, HTRA2, IFIH1, IRAK2, ITGA4, ITGB3, KCNQ4, KIF24, LIMD1, MTCL1, NTF4, PHACTR4, PPARA, PPTC7, RACGAP1, RACK1, RAD21L1, RASGRP1, RPL23, SLC2A1, SLC6A19, SRF, SRP19, STAT3, SYT9, TOP1, TRPM2, UBASH3B, WNT4, XRCC6, ZBTB17

Column: NIHMS1554664-supplement-Sup_DataSet_6.xlsx-GO_Astro_AD-Unnamed_147
Genes (43): ADAMTS3, ADRB2, APC2, APOC1, C12orf76, CORO7, CYP1B1, CYP2A6, FKBP1B, FPR2, GH1, GIGYF2, GSTA3, HBEGF, HFM1, HS3ST5, HSD11B1, HSD17B12, ING1, KDM3A, LRRK2, MAP2K1, MAPT, MYD88, MYH6, NKX6-1, PHLDB2, PIWIL2, PLA2R1, PTPRN2, RGS4, SAXO1, SNAPIN, SRSF12, STAT1, STK38L, TBC1D8, TDRD5, TERB1, TFAP2E, TTC23L, VAV3, XRCC3

Column: NIHMS1554664-supplement-Sup_DataSet_6.xlsx-GO_Astro_AD-Unnamed_148
Genes (40): APOA1, ATP6V1C2, ATXN2, B4GAT1, BLM, CCNH, CLEC5A, CXCL13, FAM161B, FPR1, GLYAT, GOT1, GPHRA, HDAC2, HTRA2, IGFBP5, IL17RC, IMPACT, ITGAV, MAP10, MAP3K11, MAS1, MSX1, NR5A2, PCID2, PDE4D, PID1, PPM1J, PPM1N, PTK2, PTTG2, PYGO2, ROR2, RPS3A, SAXO2, STYX, TCL1B, TSEN2, UCP3, WNT6

Column: NIHMS1554664-supplement-Sup_DataSet_6.xlsx-GO_Astro_AD-Unnamed_149
Genes (39): AASDHPPT, ABCB6, ACSS2, AP1AR, ARHGAP19, ARHGAP26, CHST2, CREB1, DDAH1, FHL2, GAA, GNA13, HLCS, ITGB3, KDM3A, LRRK2, MARCHF1, NPPC, NUP155, NUP62, P2RY2, PPEF2, PRMT1, PROK2, PROX1, RPUSD3, SARNP, SH3TC2, SLC2A1, STYXL2, TAOK3, TRIM8, UVRAG, WEE2, WHAMM, ZC3H12A, ZFYVE27, ZNF622, ZNF675

Column: NIHMS1554664-supplement-Sup_DataSet_6.xlsx-GO_Astro_AD-Unnamed_150
Genes (36): ALDOA, ATF6, ATP6V1B2, BAIAP2, BAP1, BCL2, C3AR1, CBS, CDK1, CHST1, CHTOP, CPEB1, EIF5A2, FHL2, G3BP1, HRH2, KIF19, LIF, MAP3K7, PARK7, PDXP, PIK3R3, PPP1CB, PRG3, PRPS1L1, PTK2B, SGO2, SH3RF2, SLC34A1, STYX, SUMO1, SYCP1, TIAM1, TLR6, TPM1, TTR

Column: NIHMS1554664-supplement-Sup_DataSet_6.xlsx-GO_Astro_AD-Unnamed_151
Genes (38): ACLY, ADRA1A, AKAP7, APOC2, ATP6V0D2, B3GALT6, CDH2, CELF5, CENPW, CREB1, DLAT, FGF12, FGFR4, GNA12, GRIN1, GRIN3B, HMGN3, HRAS, HTR2B, ICA1L, IQGAP1, MICAL3, MPV17L, MYO18A, NME1, NR5A2, ORMDL3, PARK7, PLN, PPM1N, PPP2R2B, PRKCD, RAB33B, RADIL, RNF112, SPDYA, SUPV3L1, TSTD1

Column: NIHMS1554664-supplement-Sup_DataSet_6.xlsx-GO_Astro_AD-Unnamed_152
Genes (38): ARHGAP8, AZU1, B3GNT4, CASQ2, CHMP4A, CNR1, CSNK1E, DCTN1, EGFR, EIF2AK4, EPHX2, FPR2, FZD4, GNAI2, ICE1, KCNC4, KLF7, MCRIP1, MDP1, MYO6, NRG1, PADI2, PDPK1, PDXP, PRDM9, PTS, RAP1A, RPL29, RPL39L, SNX32, SPPL3, SPRY2, STARD3, STOM, TRIM63, TYMS, U2AF1L4, XDH

Column: NIHMS1554664-supplement-Sup_DataSet_6.xlsx-GO_Astro_AD-Unnamed_153
Genes (37): ACSF3, APOBEC3G, ARHGDIG, BCL10, CDKN1C, CHMP1B, CLEC12A, CPNE1, DNAH3, DUSP2, F2RL1, FANCC, FSTL1, IAPP, ID3, MMD2, MMP14, MTHFR, MYB, MYO5A, NCF2, NR0B2, NR5A2, OXSM, PDCD6, PKD2, PLK3, PPP1CB, PPP3R1, PPP4R2, PTEN, PTTG1, RPL7, SFMBT1, SURF4, TNNC1, TRAF6

Column: NIHMS1554664-supplement-Sup_DataSet_6.xlsx-GO_Astro_AD-Unnamed_154
Genes (37): ABL2, ALDH8A1, APOBEC3D, ARID1A, BNIP3, BOD1L2, CDA, CFHR1, CHMP2A, DAB2IP, DYNC1I1, FOXP1, FZD8, GAP43, GCH1, GPER1, GSN, HCRTR1, KCNQ4, MAT1A, MYO1C, NCF1, NQO1, NR4A3, NT5C1B-RDH14, OLR1, OPLAH, PADI2, PCOLCE2, POC1A, PPP1R3E, PTPDC1, RAD21, SIDT2, STRADA, TCF21, THOC7

Column: NIHMS1554664-supplement-Sup_DataSet_6.xlsx-GO_Astro_AD-Unnamed_155
Genes (36): ABCB9, ADIPOQ, APH1A, B3GNT3, CALM3, CARD18, CCR2, CREB1, DUSP10, ERN1, FOXO3, HSD17B7, ID3, KIF13B, LAMB2, LATS1, LMX1A, MBIP, MEX3A, NCK1, OSGIN2, PDXP, PF4, PINK1, POMC, PRMT9, RHOQ, RIPK1, RNF152, RPL7A, SELP, SPINK1, SYK, TERB1, THTPA, VAMP8

Column: NIHMS1554664-supplement-Sup_DataSet_6.xlsx-GO_Astro_AD-Unnamed_156
Genes (34): ADAM15, APBB1, ARID1A, ARRB1, BMP10, BOK, CHMP1A, CHRNB4, CHST15, CLEC3B, CXCR4, EID1, EYA3, FKBP1B, GHRH, HK2, ID4, METTL3, NDUFC2, OPA1, PCNT, PENK, PER1, PGAM5, PRKDC, QDPR, RAN, RSU1, SATB2, SOX17, SUN1, TACR1, TNFAIP3, ZG16

Column: NIHMS1554664-supplement-Sup_DataSet_6.xlsx-GO_Astro_AD-Unnamed_157
Genes (33): ACSL1, ADI1, AKAP7, AP1S3, CAPN5, CDC25C, CDK5R1, CLEC4E, CPSF2, GLS, IGFBP7, ITGB2, KCNIP2, LIPH, LSM14A, MYB, NR4A3, PLCB1, PRC1, PRKAA1, RAB6A, RAMP3, RELA, RUSC1, SGIP1, SLC8A1, SPP1, SUN1, TEN1, THBS1, TOP2A, WASHC5, WDPCP

Column: NIHMS1554664-supplement-Sup_DataSet_6.xlsx-GO_Astro_AD-Unnamed_158
Genes (31): ACO1, CHP2, CHST6, CRHR1, DAB2, DAG1, DCTN1, FGF23, GAS6, IGFBP5, INAVA, INPP5K, LEO1, LRPAP1, METTL3, NADK2, OLFM3, ONECUT2, PAK1, PKP4, PPP1R15B, PRKAB2, PRKN, RACGAP1, RHOG, RPLP1, RTEL1, SLC4A2, SMCR8, TCF21, TGFBR2

Column: NIHMS1554664-supplement-Sup_DataSet_6.xlsx-GO_Astro_AD-Unnamed_159
Genes (30): ABCD4, AIDA, CACNB3, COQ3, DAB1, DUSP23, EML6, ESRRB, EXOC3, FOXO3, GPD1L, GPR68, HSF1, HSPD1, ITGA2, ITGB1, ITPR2, KCNJ5, KLHL21, MARF1, MCOLN2, NKX6-1, NUDT21, PLCE1, PRKAA1, PRKAG3, SLC38A9, SP1, SPMIP6, TGFBR2

Column: NIHMS1554664-supplement-Sup_DataSet_6.xlsx-GO_Astro_AD-Unnamed_160
Genes (32): ABCA5, ACMSD, AHCYL1, APBB2, ATP7B, BCL11A, CARD9, CASQ2, CNP, CXCR2, DIXDC1, EPAS1, FGF2, FKBP1B, KCNIP2, KIF26B, KIF4B, MTCL1, MYBBP1A, NFKBIZ, P2RX2, PCBD2, PINK1, PLK1, PMF1-BGLAP, PRELP, PTK2B, PTX3, RPL10L, SAMTOR, SPP1, ULK1

Column: NIHMS1554664-supplement-Sup_DataSet_6.xlsx-GO_Astro_AD-Unnamed_161
Genes (31): ADAM17, ADGRG3, AKR1C3, ALDH3B2, ATP6V1C1, CCT3, CHRM1, CLCF1, DUSP6, FMN1, GBA1, GNA13, HNRNPH1, HOXB3, IDE, KCNJ2, KCNJ8, METTL3, MYO10, PKD2, PLXNB1, RCAN1, RPIA, SUMO1, TERB2, TMEM184A, TPK1, VPS4A, WDR35, WNT7B, ZC3H12A

Column: NIHMS1554664-supplement-Sup_DataSet_6.xlsx-GO_Astro_AD-Unnamed_162
Genes (31): ACSL5, ANGPTL3, AP2A2, BNIP3, CALM3, CEP57, DBI, DST, ESM1, FGF23, GRIA2, HMGB1, HOXB1, HPCA, MAP3K12, MAP9, MEI1, METTL3, MFF, MYO15B, PCNA, PI4K2A, PIK3R1, PRKCD, PRLHR, RAMAC, SPP1, TNR, TRPV1, VAPB, WDR6

Column: NIHMS1554664-supplement-Sup_DataSet_6.xlsx-GO_Astro_AD-Unnamed_163
Genes (30): BOK, CPN1, ELF1, ELOVL2, ERN1, ERRFI1, ESRRB, FGF23, GDF9, GJA1, GOLGA2, HKDC1, IMPA1, ITGAM, JAM3, KANK2, KCNJ5, LIPC, NDUFAF2, NOTCH2, NTRK3, PLCG1, PTPN1, RAMP3, RASA1, RRAGA, SHROOM1, SSU72, STING1, TSEN34

Column: NIHMS1554664-supplement-Sup_DataSet_6.xlsx-GO_Astro_AD-Unnamed_164
Genes (30): ADAMTS15, CHSY3, CRHR1, DGAT1, ERG28, ESRRB, F2RL1, GCM2, GNAQ, GPAM, HK1, IQGAP1, KIF27, MAJIN, MAPK15, MTOR, NR2C1, OPRD1, PLRG1, PPP1R35, PTK2B, PYDC1, SOX11, SOX17, SPATA19, TAOK3, THY1, TNFRSF21, TWIST1, ZNF675

Column: NIHMS1554664-supplement-Sup_DataSet_6.xlsx-GO_Astro_AD-Unnamed_165
Genes (30): CDK1, CHRNA2, DRAM2, EPHA1, EXOC7, FBN1, FCRL3, GPAM, HMGCS2, HTRA1, HVCN1, ING2, KCNJ10, MAP3K5, MSX2, MT2A, NDUFS4, NMNAT2, OPA1, PAPSS2, PDPK1, PGM5, PPIH, REEP3, RGS2, RINT1, SNX19, TBATA, TBX2, TMEM179B

Column: NIHMS1554664-supplement-Sup_DataSet_6.xlsx-GO_Astro_AD-Unnamed_166
Genes (30): AHCYL2, ATP6V0C, AVPR1A, BUB1, CSDC2, EEF1A1, ENAH, ENY2, ESPL1, GNRH1, GPR18, HACD2, HNF1A, KCNJ2, KCNJ8, MSX2, NAV2, PJA2, PPM1L, PSPC1, PTPN11, RYR3, SGPL1, SKA3, STK17A, TBK1, TCAF2, TNNI3K, TOM1L1, UFM1

Column: NIHMS1554664-supplement-Sup_DataSet_6.xlsx-GO_Astro_AD-Unnamed_167
Genes (30): ADCYAP1, APBB1, CATSPER2, CD14, CD3E, CENPX, DOCK5, EML5, ERCC6, EVA1C, F2, GJA8, GPAT4, GSTM2, KCNS1, MDM2, MMP14, NOS3, NR2C1, OPRL1, PPP4R2, PRKD1, PRPF8, RDH5, RGS4, SPPL3, TMEM63A, TNFSF11, UFM1, ZNF639

Column: NIHMS1554664-supplement-Sup_DataSet_6.xlsx-GO_Astro_AD-Unnamed_168
Genes (30): ABRAXAS2, ADSL, BCO1, CAB39, CD1D, CD55, CDK1, CLU, ECE1, EGR1, FZD1, GART, GJB6, GSTA1, GSX2, KIF5B, MEI1, MTMR14, MYOG, NDEL1, NOTCH1, NRBP2, PDE12, PLCG1, RPTOR, SLC25A23, SMAD9, SYK, TLR9, ZNF146

Column: NIHMS1554664-supplement-Sup_DataSet_6.xlsx-GO_Astro_AD-Unnamed_169
Genes (29): ATP6V0A2, CBR3, CD1B, CEP295, CHRNB4, CSRP1, DPM2, EGR1, GJA3, GPR157, GPR27, GSTA2, HOXA7, INSR, KCNK15, MME, PDXP, PHB1, PRKCD, PTK2B, RSRC1, RSU1, S1PR4, SERP1, SLC18A2, SOAT2, SOD1, SUN5, USP44

Column: NIHMS1554664-supplement-Sup_DataSet_6.xlsx-GO_Astro_AD-Unnamed_170
Genes (29): ALDH1B1, APOA1, ATP13A2, CCR7, CDC25A, CEP57, GPX4, HLCS, HSD17B12, HTD2, IGF2R, ISLR2, KCNK17, KHDRBS1, KIF18A, MAP3K6, NR2C1, PLA2G1B, PRDX3, PRKN, RDH10, RNASEH2B, SART1, SOST, SOX2, TWIST1, UGT1A1, ZNF318, ZYX

Column: NIHMS1554664-supplement-Sup_DataSet_6.xlsx-GO_Astro_AD-Unnamed_171
Genes (28): ACVR2A, ADPGK, AHNAK, ATP6V0C, ATP6V0D1, AXL, BGLAP, CCT2, CLU, CNTN2, CRY2, CSTF3, DUSP7, EDN2, GPNMB, GSTM4, KMT2D, PDE3A, PPID, PRKACB, PTPRJ, RAB40C, RPL8, SCPEP1, SLC8A2, SMAD3, SORL1, TRIM24

Column: NIHMS1554664-supplement-Sup_DataSet_6.xlsx-GO_Astro_AD-Unnamed_172
Genes (28): ATP13A4, FDX1, FLT3, HK2, HUS1, IGFBP6, ITGA5, KIF18A, LPO, LRAT, MOS, NCMAP, NDEL1, NEUROG3, OPRL1, P2RY11, PAFAH1B2, PAK1, POLR2L, PPM1M, PRNP, PROK1, PSAP, RAMP3, RSPO1, TNNT2, TPCN1, VPS11

Column: NIHMS1554664-supplement-Sup_DataSet_6.xlsx-GO_Astro_AD-Unnamed_173
Genes (27): C1QTNF4, CLTA, CRY2, DDIT4, EGR2, FERMT3, HNRNPA0, IL10, IL1B, ING2, INS, ITPKA, JAK1, JTB, MAPT, MFSD12, MUS81, MYOG, PLK1, POU3F2, SGK1, SVIP, THBS3, THEM4, TMC8, TRPV5, UBLCP1
